Paper: PMC13761116
Source: Rummagene, which extracts columns of genes from supplementary tables. Genes are given as human symbols even where the study used another organism, and not in the table's order.

Column: v1.xml-Table_4-Gene_Symbol
Genes (37): CA5B, SBSPON, MUC13, OARD1, TINAGL1, GRAMD1B, LUM, SAT2, ITGA5, DKK1, ZNF385A, KRT80, NT5E, ANKRD1, HEG1, DCN, PDK4, EBI3, CPA4, SAMD9, MFGE8, EMP1, PCDH7, OLFML1, PRG4, IFT46, ACAT2, PSCA, GPRC5A, ITM2C, TNFSF15, A2M, ATP2B4, ERP27, SHC4, AOX1, BCL6
